Source: Rummagene, which extracts columns of genes from supplementary tables. Genes are given as human symbols even where the study used another organism, and not in the table's order.

Genes (19): DUOX2, DUOXA2, DYRK1A, ELN, GLIS3, JAG1, KAT6B, KDM6A, NKX2-5, NTN1, PAX8, SALL1, SLC26A7, TBX1, TG, TPO, TSHR, TUBB1, URB1
Column: Suppl_TableS1.docx-0-gene_name
Caption: associated with CH, and genes reported to be mutated in syndromes associated with TD (**Supplementary Table S1**)  Supplemental data

Paper: PMC9145262
